Paper: PMC9745484 (part 22 of 24)
Source: Rummagene, which extracts columns of genes from supplementary tables. Genes are given as human symbols even where the study used another organism, and not in the table's order.

Column: JCSM-13-3106-s001.xlsx-Sheet1-cluster_15
Caption: and DLK1 and inhibitors of cell cycle (CDKN1C) implicating a satellite‐like cell population (Table **S2**)  Table S2. Enrichment of snSeq clusters  Click here for additional data file
Genes (1424): AARS1, ABCA12, ABCB10, ABHD12, ABHD3, ABI2, ACACA, ACADM, ACBD5, ACER3, ACRV1, ACSM6, ACTL6A, ACTR1A, ACVR1B, ACYP1, ADAM12, ADAMTS10, ADAMTS12, ADAMTS3, ADAMTSL3, ADCY3, ADD3, ADGRL1, ADSS2, AFAP1L2, AFG2A, AGO4, AGPAT4, AHCTF1, AHI1, AKAP12, AKAP7, AKNA, AKNAD1, ALCAM, ALDH1L2, ALDH7A1, ALPK1, ANKLE2, ANKRD10, ANKRD36, ANKRD44, ANKUB1, ANKZF1, ANLN, ANO5, ANP32B, ANP32E, ANXA1, AP3B1, AP3M2, APBA1, APOLD1, APOO, ARG2, ARGLU1, ARHGAP10, ARHGAP11A, ARHGAP11B, ARHGAP18, ARHGAP19, ARHGAP24, ARHGAP26, ARHGAP33, ARHGAP35, ARHGAP6, ARHGEF10L, ARHGEF26, ARHGEF39, ARK2C, ARL13B, ARL15, ARL6IP1, ARL6IP6, ARNT2, ASAP1, ASF1B, ASH2L, ASPM, ASPN, ASXL1, ASXL3, ATAD2, ATAD5, ATF5, ATF6, ATF7IP2, ATG16L2, ATL3, ATP10A, ATP9A, AURKA, AURKB, B3GLCT, BARD1, BAZ1B, BCAP29, BCHE, BCL2, BCL2L12, BCR, BEND7, BEX2, BHMT, BHMT2, BICC1, BICD1, BIRC5, BLM, BMP2K, BMPR1B, BNC2, BORA, BPHL, BRCA1, BRCA2, BRD8, BRIP1, BRME1, BTG3, BUB1, BUB1B, BUB3, C12orf60, C18orf54, C1orf21, C21orf58, C2orf69, C3orf70, C5, C5orf34, C6, C7, CACNA1A, CACNA2D3, CACNB4, CALM2, CALML4, CALU, CAMK4, CAMSAP1, CARD8, CASP2, CASP8AP2, CATSPER2, CATSPERE, CBFB, CBX3, CBX5, CCDC134, CCDC138, CCDC14, CCDC144A, CCDC148, CCDC15, CCDC150, CCDC18, CCDC3, CCDC34, CCDC66, CCDC7, CCDC77, CCDC80, CCDC85A, CCM2, CCN1, CCNA2, CCNB1, CCNB2, CCNE1, CCNE2, CCNF, CCP110, CD34, CD44, CD47, CDC23, CDC25A, CDC25B, CDC25C, CDC27, CDC42BPA, CDC45, CDC6, CDC7, CDCA2, CDCA3, CDCA4, CDCA5, CDCA7, CDCA7L, CDCA8, CDH11, CDH20, CDH23, CDH4, CDH7, CDK1, CDK5RAP2, CDKAL1, CDKN3, CDYL, CEBPG, CELF4, CENPA, CENPC, CENPE, CENPF, CENPH, CENPI, CENPK, CENPL, CENPM, CENPN, CENPO, CENPP, CENPQ, CENPU, CEP112, CEP128, CEP135, CEP152, CEP192, CEP295, CEP41, CEP43, CEP44, CEP55, CEP57, CEP57L1, CEP70, CEP72, CEP78, CEP83, CEP85, CEP89, CEP97, CFAP20DC, CFH, CGAS, CHAF1A, CHAMP1, CHEK1, CHEK2, CHKB, CHODL, CHSY3, CHTF18, CIP2A, CIT, CKAP2, CKAP2L, CKAP5, CKB, CKLF, CKS2, CLBA1, CLCN3, CLCN5, CLIC4, CLIP2, CLMN, CLMP, CLN6, CLOCK, CLSPN, CLUL1, CMC2, CMSS1, CMTM1, CNNM2, CNOT9, CNTLN, CNTN1, CNTN4, CNTRL, CNTROB, COA1, COG4, COL12A1, COL15A1, COL1A1, COL1A2, COL23A1, COL3A1, COL4A2, COL5A2, COL6A1, COL6A2, COL6A6, COL8A1, COLEC12, COLGALT1, COQ2, COQ4, CPAP, CPEB2, CPED1, CPS1, CRACD, CRIM1, CRLF3, CSE1L, CSTF3, CTC1, CTCF, CTDSPL2, CTNNAL1, CTPS1, CYB5B, CYP7B1, CYRIB, DAG1, DAP, DBF4, DBF4B, DCBLD2, DCLK2, DCLRE1C, DCP2, DDAH1, DDB2, DDIAS, DDR2, DDX11, DDX39A, DDX46, DDX50, DDX60, DEK, DENND2A, DENND5A, DENND5B, DEPDC1, DEPDC1B, DEPDC5, DERA, DGCR8, DHDDS, DHFR, DIAPH2, DIAPH3, DISC1, DIXDC1, DLC1, DLG2, DLGAP1, DLGAP5, DMGDH, DMRT2, DNA2, DNAAF9, DNAH14, DNAJC1, DNM1L, DNMBP, DNMT1, DOCK1, DOCK10, DOCK4, DOCK5, DOK5, DONSON, DPYD, DPYSL2, DR1, DRC8, DSCC1, DSN1, DTL, DTYMK, DUT, DYNC2I2, DZIP1L, E2F1, E2F2, E2F3, E2F7, E2F8, EBF1, EBF3, ECM2, ECT2, EDA, EDNRA, EEA1, EED, EEF1AKMT2, EEFSEC, EEIG2, EEPD1, EFCAB11, EFS, EGFR, EGR1, EGR2, EHBP1, EIF4EBP1, ELOVL5, ELOVL6, ELP4, ELP6, EMC3, EME1, EMP2, ENO2, ENOSF1, ENPEP, ENTPD5, EPB41, EPB41L2, EPHA3, EPHA4, EPHB2, EPS8, EPSTI1, ERG, ERI1, ERI2, ERLIN1, ESCO2, ESPL1, ESR2, ETS1, ETV5, EVA1C, EVC2, EXO1, EXOC4, EXOC7, EXOSC8, EXOSC9, EXPH5, EXTL3, EZH2, FADS1, FADS2, FAF1, FAM111A, FAM111B, FAM114A1, FAM13C, FAM149B1, FAM161A, FAM171B, FAM184A, FAM20A, FAM20C, FAM76B, FANCA, FANCB, FANCC, FANCD2, FANCD2OS, FANCG, FANCI, FANCL, FANCM, FAP, FAR1, FAR2, FASTKD1, FAT4, FBF1, FBLN7, FBN1, FBXL5, FBXL7, FBXO43, FBXO5, FERRY3, FGD6, FGF1, FIGNL1, FILIP1L, FIRRM, FKBP5, FLRT2, FMO1, FN3KRP, FNIP2, FOSB, FOXM1, FRMPD4, FUS, FUT8, G2E3, GAB2, GABPB1, GABRB3, GALNT10, GALNT13, GAS2, GAS2L3, GAS7, GATAD2A, GDAP1, GDAP1L1, GEN1, GFPT1, GGCT, GINS1, GINS2, GINS4, GJC1, GK, GLCCI1, GLCE, GLI3, GLRA2, GLYATL2, GMNN, GMPS, GNAQ, GNB5, GNG2, GOLM1, GOT1, GPD2, GPR137C, GPR180, GPSM2, GRID1, GRM8, GSE1, GSTCD, GTF2A1, GTF3C3, GTPBP2, GTSE1, GUCY1A2, GUSB, GVQW3, GXYLT1, H1-3, H2AZ1, H2AZ2, HADH, HAT1, HAUS2, HAUS3, HAUS4, HAUS6, HAUS8, HDAC9, HECTD2, HECW2, HEG1, HELLS, HEPH, HERPUD1, HIVEP2, HIVEP3, HJURP, HLTF, HMCN1, HMGB1, HMGB2, HMGN1, HMGN2, HMGN3, HMGXB4, HMMR, HNRNPA2B1, HNRNPAB, HNRNPD, HNRNPF, HNRNPH1, HNRNPR, HNRNPUL1, HOXA3, HOXA9, HOXB3, HOXC4, HOXC6, HP1BP3, HPRT1, HRH1, HROB, HS2ST1, HSD17B11, HSP90B1, HSPA4L, HUNK, HYLS1, IARS1, ID2, IER2, IFI16, IFI44, IFT122, IFT25, IFT80, IGFBP2, IGFBP5, IGFN1, IKBIP, INCENP, ING5, INPP1, INPP5F, INSIG1, INTS12, INTS6L, INTS7, IPO7, IPO9, IPPK, IQCB1, IQGAP1, IQGAP3, IRAK1BP1, ITGA11, ITGA8, ITGAV, ITGB3BP, ITPR1, JADE1, JAG1, JOSD1, JPT2, KANK4, KAT6A, KATNA1, KATNAL1, KATNAL2, KBTBD2, KCNIP4, KCNK1, KCNMB2, KCNQ5, KCNT2, KCTD9, KHDC1, KHDRBS1, KIAA0586, KIAA1328, KIAA1586, KIAA1755, KIF11, KIF14, KIF15, KIF18A, KIF18B, KIF20A, KIF20B, KIF22, KIF23, KIF24, KIF26B, KIF2C, KIF4A, KIF7, KIFC1, KIRREL1, KLHL22, KLHL42, KMT2A, KMT5A, KNL1, KNSTRN, KNTC1, KPNA2, KPNB1, LAMA2, LBR, LCLAT1, LCORL, LDB2, LETMD1, LGR5, LHFPL2, LHFPL3, LHFPL6, LIG1, LIMD2, LIMS1, LIN52, LIN54, LIN7A, LIN9, LIPI, LMNB1, LMNB2, LPAR1, LPAR6, LRIG3, LRP1, LRR1, LRRC41, LRRC49, LRRCC1, LRRTM3, LSM5, LTBP1, LUC7L2, MACROD1, MACROD2, MACROH2A1, MAGI3, MALRD1, MAMSTR, MAN1A1, MAN1C1, MAN2A2, MAP3K14, MAP3K20, MAP3K3, MAP3K5, MAPRE2, MAST2, MASTL, MBNL1, MBNL3, MBOAT1, MBP, MCM10, MCM2, MCM3, MCM4, MCM5, MCM6, MCM7, MCM8, MCM9, MCMBP, MCUB, MCUR1, MDC1, MDFIC, MED12L, MEIS1, MELK, MEOX2, MET, METTL4, MFSD6, MGME1, MGP, MICAL3, MIS18BP1, MKI67, MLH1, MMS22L, MN1, MNAT1, MND1, MNS1, MORC4, MORN4, MOV10, MPHOSPH9, MRE11, MROH9, MSH2, MSH5, MTAP, MTBP, MTCL2, MTHFD1, MTHFD2, MTUS1, MXD3, MYBL1, MYBL2, MYEF2, MYH10, MYH11, MYH15, MYH9, MYO19, MYO1B, MYO3A, MYOF, MZT1, N4BP2, NAALADL2, NAB1, NALF1, NAP1L4, NARF, NASP, NCAM2, NCAPD2, NCAPD3, NCAPG, NCAPG2, NCAPH, NCAPH2, NCKAP5, NCOA7, NCS1, NDC1, NDC80, NDE1, NDUFAF1, NDUFAF6, NEDD1, NEDD4, NEDD9, NEGR1, NEIL3, NEMP1, NET1, NEURL1B, NFATC2IP, NFIA, NFIB, NFIC, NGF, NHLRC2, NHLRC3, NHS, NHSL2, NIBAN1, NID2, NIPAL2, NLGN4Y, NLN, NNT, NOP56, NOPCHAP1, NOSTRIN, NOVA1, NPAT, NR2F1, NR3C1, NR4A1, NRF1, NRK, NRL, NRP1, NRP2, NSD2, NSD3, NSL1, NSMCE2, NSMCE4A, NSRP1, NSUN6, NT5C3A, NTM, NTNG1, NTRK2, NUCB2, NUCKS1, NUDCD2, NUDT21, NUDT6, NUF2, NUMA1, NUP107, NUP153, NUP155, NUP205, NUP210, NUP35, NUP43, NUP50, NUP54, NUP58, NUP85, NUP98, NUSAP1, NXN, NXPH2, ODF2, OGN, OIP5, OMD, OPCML, ORC1, ORC3, ORC6, OSBPL10, OSBPL8, OTULIN, OVOL2, OXCT1, OXR1, P3H2, PABIR2, PABIR3, PAK1, PAM, PANK2, PAPPA, PAPSS2, PARP14, PARP2, PARPBP, PATL1, PAXIP1, PBK, PBRM1, PBX3, PCBD2, PCDH17, PCDH7, PCGF6, PCLAF, PCLO, PCM1, PCNT, PCNX2, PDE1A, PDE1C, PDE3A, PDE3B, PDE4D, PDE7B, PDE8A, PDE9A, PDGFC, PDGFRA, PDGFRB, PDS5A, PDS5B, PGBD5, PGP, PHACTR1, PHACTR2, PHACTR4, PHF19, PHGDH, PHIP, PHLDB1, PHTF2, PI15, PI4K2B, PIEZO1, PIEZO2, PIF1, PIK3R1, PILRB, PIMREG, PKMYT1, PKN3, PKNOX1, PKP4, PLA2G4A, PLAG1, PLAGL1, PLD1, PLEKHA4, PLEKHA5, PLEKHH2, PLK1, PLK4, PLOD2, PLSCR1, PLSCR4, PLXDC1, PLXDC2, PLXNB2, PMEPA1, PMS1, PNKP, PNN, PNRC2, POC1A, POC5, POGLUT3, POLA1, POLA2, POLD3, POLE, POLE2, POLG, POLH, POLQ, POT1, PPARG, PPAT, PPCDC, PPM1D, PPM1E, PPP2R5C, PPP3R1, PRC1, PRCP, PRDM5, PRELID2, PRICKLE1, PRIM1, PRIM2, PRIMPOL, PRKAR1B, PRKCE, PRKD1, PRKD3, PRKDC, PRKG1, PROSER3, PRR11, PRRX1, PRSS23, PRTFDC1, PSAT1, PSD3, PSIP1, PSMC3IP, PSRC1, PTBP1, PTCH2, PTN, PTOV1, PTPDC1, PTPN13, PTPRG, PTPRM, PTPRT, PTTG1, PXK, PXMP2, QSER1, R3HDM2, RAB27A, RACGAP1, RAD18, RAD21, RAD51, RAD51AP1, RAD51B, RAD51C, RAD51D, RAD54B, RAD54L, RAI14, RALYL, RANBP1, RANBP17, RANBP9, RANGAP1, RAPGEF6, RAPH1, RARB, RASSF1, RB1, RBBP7, RBBP8, RBL1, RBM14, RBM15, RBM17, RBMS3, RCBTB2, RCC1, RCCD1, RDX, RECQL, RECQL4, RERG, REV1, REXO5, RFC1, RFC2, RFC3, RFC4, RFC5, RFWD3, RFX2, RFX3, RFX4, RGL1, RGS20, RGS3, RHOJ, RIBC2, RIPOR1, RMI1, RMI2, RNASEH2B, RND3, RNF144A, RNF150, RNF152, RNF168, RNF34, RNF4, RNGTT, RNLS, ROR1, ROR2, RPA1, RPA2, RPA3, RRM1, RRM2, RSRC1, RTF1, RTKN2, RTN1, RTTN, S100PBP, SACK1D, SACS, SAE1, SANBR, SAPCD1, SASS6, SCARA3, SCGB2B2, SCLT1, SCMH1, SCML1, SCML2, SCN7A, SCYL3, SEC22C, SEC24D, SEL1L, SEMA3A, SEMA5A, SEMA6D, SEPTIN10, SERPINI1, SETX, SFI1, SFMBT1, SFT2D2, SFXN2, SFXN5, SGO1, SGO2, SGPP1, SH3PXD2B, SHCBP1, SHMT1, SHROOM4, SIK2, SIMC1, SIPA1L1, SKA1, SKA2, SKA3, SLBP, SLC16A1, SLC16A4, SLC20A1, SLC22A15, SLC22A4, SLC24A5, SLC25A24, SLC25A25, SLC25A28, SLC25A40, SLC2A3, SLC4A5, SLC4A8, SLC6A6, SLC71A2, SLC7A1, SLC7A11, SLCO3A1, SLF1, SLF2, SLFN11, SMC1A, SMC2, SMC3, SMC4, SMC5, SMC6, SMCHD1, SMYD4, SNAP91, SNRPA, SNX5, SOAT1, SORBS1, SOX5, SP100, SP140L, SP3, SPACA6, SPAG5, SPATA1, SPATA13, SPATA6, SPATS2, SPATS2L, SPC24, SPC25, SPDL1, SPECC1, SPIDR, SPON1, SPRY4, SPSB4, SPTBN1, SRBD1, SRD5A1, SRP9, SRSF10, SRSF2, SRSF7, SS18L2, SSH2, SSX2IP, ST3GAL3, ST3GAL4, ST6GALNAC3, STAG1, STAG2, STAT1, STIL, STIM2, STK3, STK32B, STK39, STMN1, STRADB, STRIP2, STS, STX19, STXBP5L, SUGP2, SULF1, SUN2, SUPT16H, SUV39H2, SUZ12, SYNE2, SYNE3, SYNPO2, TAC1, TACC1, TACC3, TADA2A, TAF15, TAF5, TAF5L, TANC2, TATDN3, TBC1D2B, TBC1D31, TBC1D9, TBX3, TCF19, TDP1, TENM1, TENT4A, TEX9, TFDP1, TFPI, TGFBI, TGFBR3, THBS1, THOP1, THRB, THSD4, THSD7A, TICRR, TIMELESS, TK1, TK2, TLN2, TMED5, TMEM116, TMEM132C, TMEM132D, TMEM165, TMEM178B, TMEM220, TMEM233, TMEM237, TMEM245, TMEM26, TMEM41B, TMEM51, TMPO, TMX4, TNC, TNFAIP8, TNXB, TOP2A, TOP3A, TOP6BL, TOPBP1, TOX3, TPM1, TPR, TPX2, TRA2B, TRABD2B, TRAIP, TRANK1, TRIB3, TRIM13, TRIM26, TRIM59, TRIOBP, TRIP13, TROAP, TRPC3, TSHR, TSHZ3, TSPAN11, TSPAN7, TSPAN8, TTC28, TTC39B, TTF2, TTI1, TTK, TTL, TTLL5, TUBA1B, TUBA1C, TUBB2B, TUBB4B, TUBB6, TUBGCP3, TUBGCP5, TULP3, TXNDC16, TYMS, UACA, UBA2, UBE2C, UBE2S, UBE2T, UBR7, UCHL1, UGGT2, UHRF1, ULK2, UMAD1, UNC13C, UNC5B, UNC5D, USP1, USP13, USP37, UST, UTRN, VAPB, VCAN, VIM, VKORC1L1, VRK1, VRK2, WAPL, WASF2, WDFY2, WDHD1, WDPCP, WDR41, WDR62, WDR76, WDR90, WEE1, WIPF1, WNK1, WSB2, WWOX, XBP1, XNDC1N, XPO1, XRCC2, XRCC3, XRCC4, XRCC5, XYLB, YEATS4, ZBTB20, ZBTB24, ZBTB38, ZC3H18, ZC3H7A, ZC3HAV1, ZCCHC8, ZDHHC13, ZDHHC14, ZDHHC6, ZEB1, ZFP91, ZFPM2, ZGRF1, ZIC1, ZMYM1, ZNF100, ZNF107, ZNF195, ZNF197, ZNF20, ZNF217, ZNF331, ZNF367, ZNF385D, ZNF43, ZNF430, ZNF462, ZNF486, ZNF519, ZNF569, ZNF611, ZNF66, ZNF678, ZNF680, ZNF682, ZNF695, ZNF700, ZNF701, ZNF704, ZNF714, ZNF718, ZNF724, ZNF726, ZNF730, ZNF732, ZNF738, ZNF75D, ZNF780B, ZNF83, ZNF85, ZNF90, ZNF93, ZRANB3, ZW10, ZWILCH, ZWINT

Column: JCSM-13-3106-s001.xlsx-Sheet1-name_15
Caption: and DLK1 and inhibitors of cell cycle (CDKN1C) implicating a satellite‐like cell population (Table **S2**)  Table S2. Enrichment of snSeq clusters  Click here for additional data file
Genes (1424): AARS1, ABCA12, ABCB10, ABHD12, ABHD3, ABI2, ACACA, ACADM, ACBD5, ACER3, ACRV1, ACSM6, ACTL6A, ACTR1A, ACVR1B, ACYP1, ADAM12, ADAMTS10, ADAMTS12, ADAMTS3, ADAMTSL3, ADCY3, ADD3, ADGRL1, ADSS2, AFAP1L2, AFG2A, AGO4, AGPAT4, AHCTF1, AHI1, AKAP12, AKAP7, AKNA, AKNAD1, ALCAM, ALDH1L2, ALDH7A1, ALPK1, ANKLE2, ANKRD10, ANKRD36, ANKRD44, ANKUB1, ANKZF1, ANLN, ANO5, ANP32B, ANP32E, ANXA1, AP3B1, AP3M2, APBA1, APOLD1, APOO, ARG2, ARGLU1, ARHGAP10, ARHGAP11A, ARHGAP18, ARHGAP19, ARHGAP24, ARHGAP26, ARHGAP33, ARHGAP35, ARHGAP6, ARHGEF10L, ARHGEF26, ARHGEF39, ARK2C, ARL13B, ARL15, ARL6IP1, ARL6IP6, ARNT2, ASAP1, ASF1B, ASH2L, ASPM, ASPN, ASXL1, ASXL3, ATAD2, ATAD5, ATF5, ATF6, ATF7IP2, ATG16L2, ATL3, ATP10A, ATP9A, AURKA, AURKB, B3GLCT, BARD1, BAZ1B, BCAP29, BCHE, BCL2, BCL2L12, BCR, BEND7, BEX2, BHLHE40, BHMT, BHMT2, BICC1, BICD1, BIRC5, BLM, BMP2K, BMPR1B, BNC2, BORA, BPHL, BRCA1, BRCA2, BRD8, BRIP1, BRME1, BTG3, BUB1, BUB1B, BUB3, C12orf60, C18orf54, C1orf21, C21orf58, C2orf69, C3orf70, C5, C5orf34, C6, C7, CACNA1A, CACNA2D3, CACNB4, CALM2, CALML4, CALU, CAMK4, CAMSAP1, CARD8, CASP2, CASP8AP2, CATSPER2, CATSPERE, CBFB, CBX3, CBX5, CCDC134, CCDC138, CCDC14, CCDC144A, CCDC148, CCDC15, CCDC150, CCDC18, CCDC3, CCDC34, CCDC66, CCDC7, CCDC77, CCDC80, CCDC85A, CCM2, CCN1, CCNA2, CCNB1, CCNB2, CCNE1, CCNE2, CCNF, CCP110, CD34, CD44, CD47, CDC23, CDC25A, CDC25B, CDC25C, CDC27, CDC42BPA, CDC45, CDC6, CDC7, CDCA2, CDCA3, CDCA4, CDCA5, CDCA7, CDCA7L, CDCA8, CDH11, CDH20, CDH23, CDH4, CDH7, CDK1, CDK5RAP2, CDKAL1, CDKN3, CDYL, CEBPG, CELF4, CENPA, CENPC, CENPE, CENPF, CENPH, CENPI, CENPK, CENPL, CENPM, CENPN, CENPO, CENPP, CENPQ, CENPU, CEP112, CEP128, CEP135, CEP152, CEP192, CEP295, CEP41, CEP43, CEP44, CEP55, CEP57, CEP57L1, CEP70, CEP72, CEP78, CEP83, CEP85, CEP89, CEP97, CFAP20DC, CFH, CGAS, CHAF1A, CHAMP1, CHEK1, CHEK2, CHKB, CHODL, CHSY3, CHTF18, CIP2A, CIT, CKAP2, CKAP2L, CKAP5, CKB, CKLF, CKS2, CLBA1, CLCN3, CLCN5, CLIC4, CLIP2, CLMN, CLMP, CLN6, CLOCK, CLSPN, CLUL1, CMC2, CMSS1, CMTM1, CNNM2, CNOT9, CNTLN, CNTN1, CNTN4, CNTRL, CNTROB, COA1, COG4, COL12A1, COL15A1, COL1A1, COL1A2, COL23A1, COL3A1, COL4A2, COL5A2, COL6A1, COL6A2, COL6A6, COL8A1, COLEC12, COLGALT1, COQ2, COQ4, CPAP, CPEB2, CPED1, CPS1, CRACD, CRIM1, CRLF3, CSE1L, CSTF3, CTC1, CTCF, CTDSPL2, CTNNAL1, CTPS1, CYB5B, CYP7B1, CYRIB, DAG1, DAP, DBF4, DBF4B, DCBLD2, DCLK2, DCLRE1C, DCP2, DDAH1, DDB2, DDIAS, DDR2, DDX11, DDX39A, DDX46, DDX50, DDX60, DEK, DENND2A, DENND5A, DENND5B, DEPDC1, DEPDC1B, DEPDC5, DERA, DGCR8, DHDDS, DHFR, DIAPH2, DIAPH3, DISC1, DIXDC1, DLC1, DLG2, DLGAP1, DLGAP5, DMGDH, DMRT2, DNA2, DNAAF9, DNAH14, DNAJC1, DNM1L, DNMBP, DNMT1, DOCK1, DOCK10, DOCK4, DOCK5, DOK5, DONSON, DPYD, DPYSL2, DR1, DRC8, DSCC1, DSN1, DTL, DTYMK, DUT, DYNC2I2, DZIP1L, E2F1, E2F2, E2F3, E2F7, E2F8, EBF1, EBF3, ECM2, ECT2, EDA, EDNRA, EEA1, EED, EEF1AKMT2, EEFSEC, EEIG2, EEPD1, EFCAB11, EFS, EGFR, EGR1, EGR2, EHBP1, EIF4EBP1, ELOVL5, ELOVL6, ELP4, ELP6, EMC3, EME1, EMP2, ENO2, ENOSF1, ENPEP, ENTPD5, EPB41, EPB41L2, EPHA3, EPHA4, EPHB2, EPS8, EPSTI1, ERG, ERI1, ERI2, ERLIN1, ESCO2, ESPL1, ESR2, ETS1, ETV5, EVA1C, EVC2, EXO1, EXOC4, EXOC7, EXOSC8, EXOSC9, EXPH5, EXTL3, EZH2, FADS1, FADS2, FAF1, FAM111A, FAM111B, FAM114A1, FAM13C, FAM149B1, FAM161A, FAM171B, FAM184A, FAM20A, FAM20C, FAM76B, FANCA, FANCB, FANCC, FANCD2, FANCD2OS, FANCG, FANCI, FANCL, FANCM, FAP, FAR1, FAR2, FASTKD1, FAT4, FBF1, FBLN7, FBN1, FBXL5, FBXL7, FBXO43, FBXO5, FERRY3, FGD6, FGF1, FIGNL1, FILIP1L, FIRRM, FKBP5, FLRT2, FMO1, FN3KRP, FNIP2, FOSB, FOXM1, FRMPD4, FUS, FUT8, G2E3, GAB2, GABPB1, GABRB3, GALNT10, GALNT13, GAS2, GAS2L3, GAS7, GATAD2A, GDAP1, GDAP1L1, GEN1, GFPT1, GGCT, GINS1, GINS2, GINS4, GJC1, GK, GLCCI1, GLCE, GLI3, GLRA2, GLYATL2, GMNN, GMPS, GNAQ, GNB5, GNG2, GOLM1, GOT1, GPD2, GPR137C, GPR180, GPSM2, GRID1, GRM8, GSE1, GSTCD, GTF2A1, GTF3C3, GTPBP2, GTSE1, GUCY1A2, GUSB, GVQW3, GXYLT1, H1-3, H2AZ1, H2AZ2, HADH, HAT1, HAUS2, HAUS3, HAUS4, HAUS6, HAUS8, HDAC9, HECTD2, HECW2, HEG1, HELLS, HEPH, HERPUD1, HIVEP2, HIVEP3, HJURP, HLTF, HMCN1, HMGB1, HMGB2, HMGN1, HMGN2, HMGN3, HMGXB4, HMMR, HNRNPA2B1, HNRNPAB, HNRNPD, HNRNPF, HNRNPH1, HNRNPR, HNRNPUL1, HOXA3, HOXA9, HOXB3, HOXC4, HOXC6, HP1BP3, HPRT1, HRH1, HROB, HS2ST1, HSD17B11, HSP90B1, HSPA4L, HUNK, HYLS1, IARS1, ID2, IER2, IFI16, IFI44, IFT122, IFT25, IFT80, IGFBP2, IGFBP5, IGFN1, IKBIP, INCENP, ING5, INPP1, INPP5F, INSIG1, INTS12, INTS6L, INTS7, IPO7, IPO9, IPPK, IQCB1, IQGAP1, IQGAP3, IRAK1BP1, ITGA11, ITGA8, ITGAV, ITGB3BP, ITPR1, JADE1, JAG1, JOSD1, JPT2, KANK4, KAT6A, KATNA1, KATNAL1, KATNAL2, KBTBD2, KCNIP4, KCNK1, KCNMB2, KCNQ5, KCNT2, KCTD9, KHDC1, KHDRBS1, KIAA0586, KIAA1328, KIAA1586, KIAA1755, KIF11, KIF14, KIF15, KIF18A, KIF18B, KIF20A, KIF20B, KIF22, KIF23, KIF24, KIF26B, KIF2C, KIF4A, KIF7, KIFC1, KIRREL1, KLHL22, KLHL23, KLHL42, KMT2A, KMT5A, KNL1, KNSTRN, KNTC1, KPNA2, KPNB1, LAMA2, LBR, LCLAT1, LCORL, LDB2, LETMD1, LGR5, LHFPL2, LHFPL3, LHFPL6, LIG1, LIMD2, LIMS1, LIN52, LIN54, LIN7A, LIN9, LIPI, LMNB1, LMNB2, LPAR1, LPAR6, LRIG3, LRP1, LRR1, LRRC41, LRRC49, LRRCC1, LRRTM3, LSM5, LTBP1, LUC7L2, MACROD1, MACROD2, MACROH2A1, MAGI3, MALRD1, MAMSTR, MAN1A1, MAN1C1, MAN2A2, MAP3K14, MAP3K20, MAP3K3, MAP3K5, MAPRE2, MAST2, MASTL, MBNL1, MBNL3, MBOAT1, MBP, MCM10, MCM2, MCM3, MCM4, MCM5, MCM6, MCM7, MCM8, MCM9, MCMBP, MCUB, MCUR1, MDC1, MDFIC, MED12L, MEIS1, MELK, MEOX2, MET, METTL4, MFSD6, MGME1, MGP, MICAL3, MIS18BP1, MKI67, MLH1, MMS22L, MN1, MNAT1, MND1, MNS1, MORC4, MORN4, MOV10, MPHOSPH9, MRE11, MROH9, MSH2, MSH5, MTAP, MTBP, MTCL2, MTHFD1, MTHFD2, MTUS1, MXD3, MYBL1, MYBL2, MYEF2, MYH10, MYH11, MYH15, MYH9, MYO19, MYO1B, MYO3A, MYOF, MZT1, N4BP2, NAALADL2, NAB1, NALF1, NAP1L4, NARF, NASP, NCAM2, NCAPD2, NCAPD3, NCAPG, NCAPG2, NCAPH, NCAPH2, NCKAP5, NCOA7, NCS1, NDC1, NDC80, NDE1, NDUFAF1, NDUFAF6, NEDD1, NEDD4, NEDD9, NEGR1, NEIL3, NEMP1, NET1, NEURL1B, NFATC2IP, NFIA, NFIB, NFIC, NGF, NHLRC2, NHLRC3, NHS, NHSL2, NIBAN1, NID2, NIPAL2, NLGN4Y, NLN, NNT, NOP56, NOPCHAP1, NOSTRIN, NOVA1, NPAT, NR2F1, NR3C1, NR4A1, NRF1, NRK, NRL, NRP1, NRP2, NSD2, NSD3, NSL1, NSMCE2, NSMCE4A, NSRP1, NSUN6, NT5C3A, NTM, NTNG1, NTRK2, NUCB2, NUCKS1, NUDCD2, NUDT21, NUDT6, NUF2, NUMA1, NUP107, NUP153, NUP155, NUP205, NUP210, NUP35, NUP43, NUP50, NUP54, NUP58, NUP85, NUP98, NUSAP1, NXN, NXPH2, ODF2, OGN, OIP5, OMD, OPCML, ORC1, ORC3, ORC6, OSBPL10, OSBPL8, OTULIN, OVOL2, OXCT1, OXR1, P3H2, PABIR2, PABIR3, PAK1, PAM, PANK2, PAPPA, PAPSS2, PARP14, PARP2, PARPBP, PATL1, PAXIP1, PBK, PBRM1, PBX3, PCBD2, PCDH17, PCDH7, PCGF6, PCLAF, PCLO, PCM1, PCNT, PCNX2, PDE1A, PDE1C, PDE3A, PDE3B, PDE4D, PDE7B, PDE8A, PDE9A, PDGFC, PDGFRA, PDGFRB, PDS5A, PDS5B, PGBD5, PGP, PHACTR1, PHACTR2, PHACTR4, PHF19, PHGDH, PHIP, PHLDB1, PHTF2, PI15, PI4K2B, PIEZO1, PIEZO2, PIF1, PIK3R1, PILRB, PIMREG, PKMYT1, PKN3, PKNOX1, PKP4, PLA2G4A, PLAG1, PLAGL1, PLD1, PLEKHA4, PLEKHA5, PLEKHH2, PLK1, PLK4, PLOD2, PLSCR1, PLSCR4, PLXDC1, PLXDC2, PLXNB2, PMEPA1, PMS1, PNKP, PNN, PNRC2, POC1A, POC5, POGLUT3, POLA1, POLA2, POLD3, POLE, POLE2, POLG, POLH, POLQ, POT1, PPARG, PPAT, PPCDC, PPM1D, PPM1E, PPP2R5C, PPP3R1, PRC1, PRCP, PRDM5, PRELID2, PRICKLE1, PRIM1, PRIM2, PRIMPOL, PRKAR1B, PRKCE, PRKD1, PRKD3, PRKDC, PRKG1, PROSER3, PRR11, PRRX1, PRSS23, PRTFDC1, PSAT1, PSD3, PSIP1, PSMC3IP, PSRC1, PTBP1, PTCH2, PTN, PTOV1, PTPDC1, PTPN13, PTPRG, PTPRM, PTPRT, PTTG1, PXK, PXMP2, QSER1, R3HDM2, RAB27A, RACGAP1, RAD18, RAD21, RAD51, RAD51AP1, RAD51B, RAD51C, RAD51D, RAD54B, RAD54L, RAI14, RALYL, RANBP1, RANBP17, RANBP9, RANGAP1, RAPGEF6, RAPH1, RARB, RASSF1, RB1, RBBP7, RBBP8, RBL1, RBM14, RBM15, RBM17, RBMS3, RCBTB2, RCC1, RCCD1, RDX, RECQL, RECQL4, RERG, REV1, REXO5, RFC1, RFC2, RFC3, RFC4, RFC5, RFWD3, RFX2, RFX3, RFX4, RGL1, RGS20, RGS3, RHOJ, RIBC2, RIPOR1, RMI1, RMI2, RNASEH2B, RND3, RNF144A, RNF150, RNF152, RNF168, RNF34, RNF4, RNGTT, RNLS, ROR1, ROR2, RPA1, RPA2, RPA3, RRM1, RRM2, RSRC1, RTF1, RTKN2, RTN1, RTTN, S100PBP, SACK1D, SACS, SAE1, SANBR, SAPCD1, SASS6, SCARA3, SCGB2B2, SCLT1, SCMH1, SCML1, SCML2, SCN7A, SCYL3, SEC22C, SEC24D, SEL1L, SEMA3A, SEMA5A, SEMA6D, SEPTIN10, SERPINI1, SETX, SFI1, SFMBT1, SFT2D2, SFXN2, SFXN5, SGO1, SGO2, SGPP1, SH3PXD2B, SHCBP1, SHMT1, SHROOM4, SIK2, SIMC1, SIPA1L1, SKA1, SKA2, SKA3, SLBP, SLC16A1, SLC16A4, SLC20A1, SLC22A15, SLC22A4, SLC24A5, SLC25A24, SLC25A25, SLC25A28, SLC25A40, SLC2A3, SLC4A5, SLC4A8, SLC6A6, SLC71A2, SLC7A1, SLC7A11, SLCO3A1, SLF1, SLF2, SLFN11, SMC1A, SMC2, SMC3, SMC4, SMC5, SMC6, SMCHD1, SMYD4, SNAP91, SNRPA, SNX5, SOAT1, SORBS1, SOX5, SP100, SP140L, SP3, SPACA6, SPAG5, SPATA1, SPATA13, SPATA6, SPATS2, SPATS2L, SPC24, SPC25, SPDL1, SPECC1, SPIDR, SPON1, SPRY4, SPSB4, SPTBN1, SRBD1, SRD5A1, SRP9, SRSF10, SRSF2, SRSF7, SS18L2, SSH2, SSX2IP, ST3GAL3, ST3GAL4, ST6GALNAC3, STAG1, STAG2, STAT1, STIL, STIM2, STK3, STK32B, STK39, STMN1, STRADB, STRIP2, STS, STX19, STXBP5L, SUGP2, SULF1, SUN2, SUPT16H, SUV39H2, SUZ12, SYNE2, SYNE3, SYNPO2, TAC1, TACC1, TACC3, TADA2A, TAF15, TAF5, TAF5L, TANC2, TATDN3, TBC1D2B, TBC1D31, TBC1D9, TBX3, TCF19, TDP1, TENM1, TENT4A, TEX9, TFDP1, TFPI, TGFBI, TGFBR3, THBS1, THOP1, THRB, THSD4, THSD7A, TICRR, TIMELESS, TK1, TK2, TLN2, TMED5, TMEM116, TMEM132C, TMEM132D, TMEM165, TMEM178B, TMEM220, TMEM233, TMEM237, TMEM245, TMEM26, TMEM41B, TMEM51, TMPO, TMX4, TNC, TNFAIP8, TNXB, TOP2A, TOP3A, TOP6BL, TOPBP1, TOX3, TPM1, TPR, TPX2, TRA2B, TRABD2B, TRAIP, TRANK1, TRIB3, TRIM13, TRIM26, TRIM59, TRIOBP, TRIP13, TROAP, TRPC3, TSHR, TSHZ3, TSPAN11, TSPAN7, TSPAN8, TTC28, TTC39B, TTF2, TTI1, TTK, TTL, TTLL5, TUBA1B, TUBA1C, TUBB2B, TUBB4B, TUBB6, TUBGCP3, TUBGCP5, TULP3, TXNDC16, TYMS, UACA, UBA2, UBE2C, UBE2S, UBE2T, UBR7, UCHL1, UGGT2, UHRF1, ULK2, UMAD1, UNC13C, UNC5B, UNC5D, USP1, USP13, USP37, UST, UTRN, VAPB, VCAN, VIM, VKORC1L1, VRK1, VRK2, WAPL, WASF2, WDFY2, WDHD1, WDPCP, WDR41, WDR62, WDR76, WDR90, WEE1, WIPF1, WNK1, WSB2, WWOX, XBP1, XPO1, XRCC2, XRCC3, XRCC4, XRCC5, XYLB, YEATS4, ZBTB20, ZBTB24, ZBTB38, ZC3H18, ZC3H7A, ZC3HAV1, ZCCHC8, ZDHHC13, ZDHHC14, ZDHHC6, ZEB1, ZFP91, ZFPM2, ZGRF1, ZIC1, ZMYM1, ZNF100, ZNF107, ZNF195, ZNF197, ZNF20, ZNF217, ZNF331, ZNF367, ZNF385D, ZNF43, ZNF430, ZNF462, ZNF486, ZNF519, ZNF569, ZNF611, ZNF66, ZNF678, ZNF680, ZNF682, ZNF695, ZNF700, ZNF701, ZNF704, ZNF714, ZNF718, ZNF724, ZNF726, ZNF730, ZNF732, ZNF738, ZNF75D, ZNF780B, ZNF83, ZNF85, ZNF90, ZNF93, ZRANB3, ZW10, ZWILCH, ZWINT
